Paper: PMC5550849
Gene lists read by software from the paper's tables and supplementary files (Rummagene). Names were converted to human gene symbols, whatever the organism studied; row order is not kept.

Column: cddis2017297x2.docx-0-Supplementary_Table_S1_Primer_sequences_for_PCR
Caption: Click here for additional data file
Genes (5): MMP11, MMP2, MMP9, S100A14, STIM1
